Paper: PMC6539700
Source: Rummagene, which extracts columns of genes from supplementary tables. Genes are given as human symbols even where the study used another organism, and not in the table's order.

Column: JOA-234-800-s004.docx-0-Genes
Caption: whose primers were sourced from the literature (Ishii et al. 2007; Supporting Information Table **S1**)  Table S1. Primers designed for RT‐ and q‐PCR, their sequence and melting temperature (Tm)  Click here for additional data file
Genes (10): SMAD2, TBP, GAPDH, COL1A2, SNAI2, SNAI1, WT1, DDR2, TCF21, COL12A1
